Paper: PMC3535428
Source: Rummagene, which extracts columns of genes from supplementary tables. Genes are given as human symbols even where the study used another organism, and not in the table's order.

Column: v1.xml-Table_2-Gene
Genes (8): CTBP2 DAB2IP EHBP1 HNF1B JAZF1 LMTK2 MSMB SLC22A3
